Gene lists read by software from the paper's tables and supplementary files (Rummagene). Names were converted to human gene symbols, whatever the organism studied; row order is not kept.

Genes (19): FRYL, SATB1, FOXN2, KCNH8, MSH6, STARD13, TLE3, TMEFF2, ATP1A1, FBXO11, OCIAD1, PUS7, KAT2B, CD58, RAG2, SLC4A4, ZAR1L, OCIAD2, PLXNC1
Column: main.nxml-Table_2-Candidate_gene

Paper: PMC11253684
